Gene lists read by software from the paper's tables and supplementary files (Rummagene). Names were converted to human gene symbols, whatever the organism studied; row order is not kept.

Genes (46): ABT1 AKAP6 AKTIP ANAPC4 ARFGEF2 ARMH3 AUTS2 BANK1 BCL11A BRAP CDC20B CELF1 COL16A1 CUL3 DYSF EFR3B ERBB3 EXOC4 FAM76B FOXO3 FOXO6 GATB HTT IP6K1 ITSN2 JMJD1C KANSL1 MAST3 MGAT3 MON1A MTCH2 NR1D2 PAM PLCL1 RBL2 RBM6 SEMA3F SLC39A8 SORT1 TET2 TLK2 TULP4 WBP1L WWP2 ZBTB7A ZNF638
Column: Table_1.xlsx-Supplementary_Table_2-Unnamed_5

Genes (240): ABT1 ACAD10 ACTR1A AFG1L AGBL2 AKAP6 AKTIP ALDH2 AMIGO1 AMIGO3 AMT ANAPC4 APC APEH APOBR ARFGAP2 ARFGEF2 ARL17B ARL3 ARMH3 AS3MT ATP2A1 ATXN2 ATXN2L ATXN7L2 AUTS2 BAG5 BANK1 BCL11A BOLL BORCS7 BRAP BSN BTN1A1 BTN2A1 BTN3A1 BTN3A3 C1QTNF4 CAMKV CD19 CDC20B CDHR4 CDK2 CELF1 CEP57 CFAP251 CKAP5 CKB CLN3 CNNM2 COL16A1 COQ10B CSE1L CSTPP1 CYB561D1 CYP17A1 DAG1 DDB2 DDX27 DYSF EFR3B EIF3C EIF3CL ERBB3 EXOC4 FAM180B FAM228A FAM228B FAM76B FHIP1A FNBP4 FOXO3 FOXO6 FOXP1 GATB GIN1 GMPPB GNAT1 GPX1 GPX8 GZMA H1-1 H1-2 H1-6 H2AC11 H2AC6 H2AC7 H2BC11 H2BC4 H2BC5 H3C4 H4C3 HCRTR1 HECTD4 HFE HMGN4 HPS6 HSPD1 HSPE1 HSPE1-MOB4 HTT IFI30 IKZF4 IL12RB1 IL27 INA INKA1 IP6K1 ITIH3 ITIH4 ITSN2 JMJD1C KANSL1 KBTBD4 KLC1 LAT LRP4 MACIR MAP2K2 MAPKAPK5 MARK3 MARS2 MAST3 METTL2A MGAT3 MOB4 MON1A MRC2 MSANTD1 MST1 MST1R MTCH2 MTMR2 MUSTN1 MYBPC3 MYBPHL NAA25 NDUFS3 NFAT5 NFATC2IP NICN1 NKIRAS1 NPIPB6 NPIPB7 NPIPB8 NPIPB9 NQO1 NR1D2 NRBF2 NT5C2 NUP160 NUPR1 OGA PACSIN3 PAIP2B PAM PCGF6 PEF1 PIAS4 PIK3R2 PLCL1 PMEL POM121L2 POMC PPA2 PPIP5K2 PREX1 PRSS16 PSMA5 PSMC3 PSMD9 PTPMT1 PTPN11 RAB5B RABEP2 RAPSN RBL2 RBM5 RBM6 REEP3 REEP5 RFTN2 RHOA RNF123 RPL15 RPL6 RPS26 SBK1 SCGN SEMA3F SF3B1 SFMBT1 SFXN2 SGF29 SH2B1 SH2B3 SH3D19 SLC17A1 SLC17A2 SLC17A3 SLC17A4 SLC39A13 SLC39A8 SLC68A1 SORT1 SPI1 SPNS1 SRP19 STAU1 STIMATE STIMATE-MUSTN1 SUFU SULT1A1 SULT1A2 SUOX SYNGR1 SYPL2 TAB1 TCTA TET2 THRB TLK2 TRAFD1 TRAIP TRIM38 TRIM8 TRMT61A TUFM TULP4 UBA7 USP4 WBP1L WWP2 ZBTB7A ZCCHC4 ZNF184 ZNF322 ZNF391 ZNF638 ZNFX1
Column: Table_1.xlsx-supplementary_Table_4-Unnamed_0

Genes (249): ABT1 ACAD10 ACTR1A AFG1L AGBL2 AKAP6 AKTIP ALDH2 AMIGO1 AMIGO3 AMT ANAPC4 APC APEH APOBR ARFGAP2 ARFGEF2 ARL17B ARL3 ARMH3 AS3MT ATP2A1 ATXN2 ATXN2L ATXN7L2 AUTS2 BAG5 BANK1 BCL11A BOLL BORCS7 BRAP BSN BTN1A1 BTN2A1 BTN3A1 BTN3A3 C1QTNF4 CAMKV CD19 CDC20B CDHR4 CDK2 CELF1 CEP57 CFAP251 CKAP5 CKB CLN3 CNNM2 COL16A1 COQ10B CSE1L CSTPP1 CYB561D1 CYP17A1 DAG1 DDB2 DDX27 DYSF EFR3B EIF3C EIF3CL ERBB3 EXOC4 FAM180B FAM228A FAM228B FAM76B FHIP1A FNBP4 FOXO3 FOXO6 FOXP1 GATB GIN1 GMPPB GNAT1 GPX1 GPX8 GZMA H1-1 H1-2 H1-6 H2AC11 H2AC4 H2AC6 H2AC7 H2BC11 H2BC3 H2BC5 H3C1 H3C2 H3C3 H3C4 H3C8 H4C1 H4C2 H4C3 H4C4 H4C5 HCRTR1 HECTD4 HFE HMGN4 HPS6 HSPD1 HSPE1 HSPE1-MOB4 HTT IFI30 IKZF4 IL12RB1 IL27 INA INKA1 IP6K1 ITIH3 ITIH4 ITSN2 JMJD1C KANSL1 KBTBD4 KLC1 LAT LRP4 MACIR MAP2K2 MAPKAPK5 MARK3 MARS2 MAST3 METTL2A MGAT3 MOB4 MON1A MRC2 MSANTD1 MST1 MST1R MTCH2 MTMR2 MUSTN1 MYBPC3 MYBPHL NAA25 NDUFS3 NFAT5 NFATC2IP NICN1 NKIRAS1 NPIPB6 NPIPB7 NPIPB8 NPIPB9 NQO1 NR1D2 NRBF2 NT5C2 NUP160 NUPR1 OGA PACSIN3 PAIP2B PAM PCGF6 PEF1 PIAS4 PIK3R2 PLCL1 PMEL POM121L2 POMC PPA2 PPIP5K2 PREX1 PRSS16 PSMA5 PSMC3 PSMD9 PTPMT1 PTPN11 RAB5B RABEP2 RAPSN RBL2 RBM5 RBM6 REEP3 REEP5 RFTN2 RHOA RNF123 RPL15 RPL6 RPS26 SBK1 SCGN SEMA3F SF3B1 SFMBT1 SFXN2 SGF29 SH2B1 SH2B3 SH3D19 SLC17A1 SLC17A2 SLC17A3 SLC17A4 SLC39A13 SLC39A8 SLC68A1 SORT1 SPI1 SPNS1 SRP19 STAU1 STIMATE STIMATE-MUSTN1 SUFU SULT1A1 SULT1A2 SUOX SYNGR1 SYPL2 TAB1 TCTA TET2 THRB TLK2 TRAFD1 TRAIP TRIM38 TRIM8 TRMT61A TUFM TULP4 UBA7 USP4 WBP1L WWP2 ZBTB7A ZCCHC4 ZNF184 ZNF322 ZNF391 ZNF638 ZNFX1
Column: Table_1.xlsx-supplementary_Table_4-Unnamed_1

Paper: PMC12702854
